Source: Rummagene, which extracts columns of genes from supplementary tables. Genes are given as human symbols even where the study used another organism, and not in the table's order.

Genes (680): CTIF, F11R, FDXR, AMER1, PTMS, PKIG, ITGAX, SLC16A6, CCDC122, LIMA1, HNRNPDL, DOK4, THAP3, ATPSCKMT, EIF2AK2, AREG, HPS5, COPZ2, MMRN1, CCDC157, ERBB3, SMCR8, SLC4A4, PTPRN2, SETD4, NDFIP2, IFIT5, SLC43A2, MPHOSPH10, MYC, HS2ST1, STARD4, CTSZ, MIDN, NEURL1, GZMA, RRP9, TSPAN5, DDHD2, PTGFRN, TBC1D20, KIAA1958, OPRL1, TRIB2, CPNE3, PMEPA1, CHLSN, MAP3K8, PLD6, PHPT1, TSLIG3C, IQCN, FBXO6, RAB15, SLC60A1, RNF215, FAM177A1, IRAK2, RBM3, DPP3, CLDN15, METTL1, AGRN, ATF7IP2, HHAT, MISO1, MPZ, DPH2, L1CAM, SLC37A1, CD86, EPAS1, UBE3B, NBPF14, JRK, OLFM2, IBA57, SLC7A5, GDPD1, MXRA7, POMT2, RRAS, SREBF1, ARHGAP31, POGLUT1, LOC102724159, OAS1, PYHIN1, PRRG4, CCDC107, PDIA5, TLCD3A, SDC1, FHL2, LPCAT3, IFI44L, HSPA2, RGL1, KLRB1, STYXL1, RPL4, PPM1L, HSDL2, RAB29, IGSF3, VWA7, POP1, DYRK1B, F2R, ZNF665, ZNF318, DNM3, GINS1, PCBP3, IL11RA, PLAAT3, TUFT1, PTMA, CAMK1, RSL1D1, TSR1, TMEM64, SELP, PRDM1, SERPINE2, FGFR1, ZNF358, ZC3H6, MYOF, PTRH2, BBX, GOLGA7B, IL15RA, GPR87, TP73, GAB3, PTPN12, CLNK, GRWD1, ABCG1, RNFT1, WFS1, H2AC8, ZBED6, CACNB3, PMM2, ADAMTS6, PHLDA3, HCN2, ZDHHC14, C1QTNF6, ARHGEF12, THAP9, ATP6V1F, MID1IP1, DZIP3, UBE2S, ZNF239, ATP9A, GAMT, B3GALT9, PTK2, MDM2, SEC61B, ALDH7A1, HS6ST1, RORC, NLN, GBP2, DGCR6, GDF11, ZNF738, DRC4, SLC27A3, HNRNPC, RTN4RL1, PLOD1, STAP1, DYNLT3, RPL10, NOL6, ITGAV, ENO2, DDX39B, IRAK3, TK2, LAMP3, CXCL16, ARMC9, NUFIP2, SPATA18, LRP1, PKN3, TMTC2, GADD45A, H2AC7, TRIM22, PRF1, PLSCR1, SNTB2, ABCA1, SRSF2, SPTLC3, NENF, CXCL8, TSLP, XPR1, EDA2R, FAS, CD70, TTYH3, RAB37, MPZL1, CLBA1, C1orf198, LSM2, VWCE, DHRS7, EBI3, SERPINB6, TIMP1, ABCA10, MATCAP2, IGFL2, PPP4R1, GNA15, PTPRE, C2CD2L, SLC12A4, ERCC1, AZIN2, KLF2, TOM1L1, ZNF587B, TP53I11, RSPH3, PAQR4, YDJC, TNFRSF10D, ZFP28, AIF1, RGS3, GORASP1, ZNF551, CENPS, ZNF589, COLGALT2, ZNF595, DDAH2, BCLAF1, HSPB1, PLCH2, VASH1, RASGRP3, TMEM38B, CAVIN1, IL18RAP, ERN1, NOTCH2, ACOX1, ZNF79, PTGR2, SLC25A43, TJP2, NACC2, CTPS2, ABCA3, BRD2, PHLPP1, IRF5, H2AC21, DOCK1, ASB2, CSF2, ATXN7L2, CRISPLD2, GALM, PHLDB3, RHOC, TIGIT, TBKBP1, DRAM1, SLC44A5, ZNF432, ZNF615, SEMA3A, RPL39L, ING5, NSFL1C, H3C4, MTHFD1L, AGAP6, ZMAT3, RBFA, PCBD1, ANXA1, UEVLD, NLRP3, DYRK3, CTLA4, KANK3, SAMD4A, ZFYVE9, F5, NTRK1, H3C10, APOBEC3F, TOR1B, CALCOCO1, IFIT2, PPP2R5A, LXN, DVL3, POLE4, LSM7, NUDT6, RAP1GAP2, AGO4, SPNS3, KLF4, AGPAT2, MYDGF, ARG2, ATF4, MYO1E, SESN1, GRK4, HEBP1, INKA2, TIGAR, ZNF335, PRSS23, MYO5B, SNTA1, H4C2, ERVH48-1, H3C12, PPM1D, GPATCH4, MCC, IFRD1, ASTN2, PSEN2, PHF7, PDE7B, KLHL15, FGGY, HDGFL3, CSPG5, PIGW, TP53I3, TRAFD1, GLCE, CYB5D1, IER5L, GSTM3, AP3M2, RAPGEFL1, THAP2, RBM15, ADCY1, EIF5, FAM227B, WDR5B, RPL36A, FKBP5, CELSR2, TNFRSF10B, PHLPP2, H2AC11, SCD5, ARHGEF9, CXCR5, NMT2, CYSTM1, SMIM14, MAST2, ROPN1L, CAPS, SARS2, GLIPR2, LYRM1, TWSG1, GALNT6, C11orf24, ACTA2, UBXN2A, NLRX1, PERP, ALDH4A1, HERPUD1, H1-6, AGTRAP, ICA1L, BOP1, ARSD, SLC22A23, DLK2, WDR43, ZNF697, TSC22D1, NRBP2, TCEAL1, NUDT3, RALGPS2, LAT2, STT3A, RNF32, RCBTB2, SLC31A2, SLC9A5, CWC25, GSS, CLIC1, PPARA, FCGRT, ZNF442, SAP30, C12orf57, SCFD2, NAXE, NTRK2, WFDC1, CYP2J2, DGKI, CHRAC1, GLS2, RRP15, EEF1B2, LDAF1, APLP2, AUNIP, C1QBP, SIX5, RPL22L1, BBS7, SEPTIN11, NEFH, AK4, RRM2B, PLEKHG1, CFL2, TMEM106C, OPLAH, HDAC11, AHNAK, CD58, AMY2B, SUOX, SPDYA, EMG1, CPT1A, ZNF121, PCNA, CKS2, ODC1, TFAP4, LIF, BAX, NAA15, HSPA1B, TLE2, PCBP4, GRIP1, MID2, NAALADL1, MSRB2, ARHGAP18, POLR1F, AUTS2, LACC1, KCNA2, EPHA1, UTP20, IER2, NETO2, EFCAB13, NR1H3, ZCCHC24, AIFM2, XPC, MAN2A2, IFRD2, EGR3, MAMLD1, APOBEC3H, CHCHD4, ZNF610, HERC5, FLT3LG, DDB2, H1-3, GJB6, TSPAN2, BMPR2, CAGE1, RPS27L, CALHM2, CKLF, ULK2, HSP90B1, PAOX, EXTL3, IL13, HES2, ATP2B4, MEPCE, TMEM106A, TANC1, TWNK, TRMT1, RRP12, CPLANE1, SPATS2L, RNPEP, MRC2, RGS16, FOXP4, ZNF425, CCDC184, SDC4, PPARG, DMD, GSTP1, IFIT1, GARRE1, ACOT2, SNX33, GAA, TMEM68, PALD1, PSTPIP2, TMT1A, SLC41A1, TRIB1, HEXIM1, HLA-DPB1, CTPS1, MICAL1, RASGRP4, HSPG2, WNT10A, MPP2, MGAT2, H2BC8, BCL3, TM7SF3, FGD6, SLC22A17, THRA, CD79B, NOP16, ATXN1L, SMIM3, CTTNBP2NL, TLN2, TMEM204, FBXO22, MRFAP1L2, MYO1C, CGREF1, TOP6BL, LYRM4, RAB11FIP2, TRIM69, ST6GALNAC1, PYCR1, UBTD1, TDRD7, AKAP3, MB, UACA, CERS4, RPP40, MAPK13, CD9, ALCAM, PPRC1, ARMC6, GSTO2, SQLE, STC2, DNAJC1, UBALD1, SLC35E1, SIRT5, NINJ1, PNPLA2, IRS1, CHPT1, IDNK, FOXRED2, TRIAP1, DSC1, SLC16A13, PAK1IP1, TCAIM, PDE9A, CMBL, SYTL3, PLXNB1, RAG1, ZNF165, TENM1, CHI3L2, DDX56, ZNF26, ACER2, SCRN1, EVI5, USP46, KYAT1, SIDT2, LRP11, CARF, NR4A1, C6orf52, FDXACB1, TAF12, LAYN, DHRS11, HSD3B7, VWA5A, RYR1, POLR3E, CCNG1, TRA2B, ZNF256, C8orf82, YPEL1, RASSF2, PLCD3, TMEM273, KIF1B, GNL3, BCAP29, PDLIM5, FBXO44, APOBEC3G, CFAP410, GTPBP4, GSTA4, ABHD4, H2BC21, AR, SLC16A14, WDR64, TSHR, PLEKHA8, PTPN14, ORAI3, HMGB3, CYFIP1, CCDC121, SFPQ, AEN, MYORG, RTL8B, AMZ2, SULF2, CSF1, PSTK, QSOX1, H2BC5, ANKRD55, PDLIM1, APOBEC3C, DNAJB9, CLK1, TNFSF4, SYDE1, MVB12B, VAMP5, HSP90AB1, BBC3, IFI44, NRP2, PLEKHA4, SMPD3, TMEM62
Column: pone.0224879.s007.xlsx-A_Cultured_Tcm-Ensembl_ID
Caption: Tables 1 and **S1**  Genes and lncRNAs dysregulated in latency.Data is organized in two Excel sheets, showing genes and lncRNAs dysregulated in the cultured TCM and the bystander models of HIV latency. Ensembl_ID, Ensembl gene identifier; HGNC_Gene_Symbol, gene symbol approved by the HUGO gene nomenclature committee (gencode 21); logFC, log2 transformed fold change of counts per million in the RNA-Seq data; FDR, false discovery rate adjusted p-value; gene_type, class of gene according to the nomenclature (protein coding, etc.). Data is sorted by gene_type and then by FDR within each gene type.(XLSX)  Click here for additional data file

Genes (676): PAQR4, MAPK13, CKLF, AP3M2, PKIG, RGL1, TRIB1, WDR5B, APOBEC3H, HSP90B1, MMRN1, GALM, TSTD3P, EPAS1, AREG, MDM2, MAP3K8, GORASP1, C2CD2L, CD79B, TCEAL1, RRAS, MB, PLSCR1, DYRK1B, RAB37, SREBF1, PTMS, IFRD2, PKN3, DDB2, VASH1, RPL4, RNPEP, ZNF26, ST6GALNAC1, FBXO44, ABCA3, ATPSCKMT, RHOC, ULK2, SPATA18, HSPG2, ARHGAP18, MAST2, SLC25A43, MVB12B, GRWD1, CXCL8, AGPAT2, NTRK1, THAP3, AMZ2, DMD, NACC2, GSS, SNTA1, TP73, NDFIP2, PLEKHA8, EBI3, SMIM14, GARRE1, LYRM4, PLAAT3, PLCH2, CACNB3, BBX, ZNF589, RAB11FIP2, SARS2, TMEM68, SLC41A1, ABCA1, HMGB3, ACOX1, MYO1C, STC2, ZNF79, PPARG, ADCY1, HHAT, CYFIP1, LAT2, IFRD1, IGFL2, GDF11, CWC25, MYO5B, RPS27L, SYTL3, AMY2B, H2BC21, POP1, UBALD1, GLS2, PLD6, ZNF442, GAB3, TNFSF4, MEPCE, KYAT1, CAPS, MIDN, VWA7, CD9, GSTP1, POGLUT1, TMEM204, RSPH3, SRSF2, LACC1, SUOX, APOBEC3F, SLC43A2, FGGY, SLC12A4, ATXN1L, CSPG5, ARHGEF9, TMT1A, RORC, PNPLA2, MSRB2, GADD45A, BAX, PDE9A, CFAP410, RGS3, ERCC1, HLA-DPB1, ARSD, PSTK, ZFYVE9, C6orf52, DHRS7, DPH2, GRIP1, NBPF14, FAM177A1, AUTS2, SLC16A14, SMIM3, KLRB1, TLE2, MYOF, APOBEC3G, C1orf198, AIF1, ATP2B4, GZMA, NMT2, LIF, RNF32, IL11RA, TBKBP1, POLE4, MYC, PRDM1, RTN4RL1, SIDT2, BBS7, GDPD1, LDAF1, CCDC184, TLCD3A, RYR1, KLF4, CHCHD4, IL15RA, EFCAB13, CHPT1, IFIT5, C8orf82, SLC44A5, MID1IP1, RRP9, PCBP3, PTPN14, RASSF2, KIAA1958, ZNF551, AIFM2, TBC1D20, ATF7IP2, GSTA4, PHF7, LRP1, NEFH, TENM1, GJB6, H1-3, SIX5, POMT2, HSPA1B, HCN2, THAP9, ORAI3, PLEKHG1, MPP2, RAB15, ACOT2, RPP40, PYHIN1, IDNK, WFS1, GBP2, NLRP3, KLF2, TAF12, PSEN2, FLT3LG, DNAJC1, PRSS23, POLR3E, IRS1, TMEM62, IQCN, ZNF610, PSTPIP2, ZNF432, FGFR1, GLIPR2, IL13, NLN, VAMP5, ZNF239, SPATS2L, ZFP28, CPLANE1, NRBP2, ABHD4, UBTD1, ARHGAP31, HS2ST1, AR, C12orf57, F2R, DNAJB9, HSPB1, TIGAR, CTSZ, SNX33, TSLIG3C, KIF1B, GNL3, TSC22D1, NENF, HDAC11, SLC9A5, ZDHHC14, WDR64, CARF, ABCG1, MAN2A2, CD86, DOCK1, SMPD3, MYO1E, H2AC21, GPR87, IRAK3, TSLP, ATXN7L2, SCD5, SDC1, CFL2, LSM7, CSF1, ZNF165, CKS2, PTMA, QSOX1, CTPS1, HDGFL3, HES2, ODC1, TMEM106A, NAA15, JRK, PRF1, SLC22A17, TJP2, TMTC2, C1QBP, CAMK1, OAS1, TMEM64, H1-6, AGAP6, WFDC1, DHRS11, SAP30, ZNF318, AHNAK, LAMP3, MID2, PTPN12, ICA1L, CCDC121, RSL1D1, DGKI, RAP1GAP2, F5, IL18RAP, STYXL1, HSPA2, TOR1B, GPATCH4, HERPUD1, THAP2, AZIN2, LXN, ATP6V1F, DZIP3, YPEL1, CTPS2, HSDL2, C1QTNF6, HEBP1, DOK4, MXRA7, UEVLD, SCRN1, NOL6, EIF2AK2, PPRC1, ARHGEF12, BCLAF1, DRC4, ALDH7A1, IER5L, AMER1, CD58, CLNK, FKBP5, DYRK3, BCAP29, FBXO6, APLP2, FOXP4, SLC22A23, PDIA5, NSFL1C, VWCE, MICAL1, HERC5, ZNF665, BCL3, PDLIM1, MPZ, IFIT2, PTPRN2, SLC16A13, IRAK2, PHLDA3, SLC31A2, TMEM106C, DDHD2, IRF5, ITGAX, ZNF738, ARMC9, ING5, SLC4A4, ARG2, IER2, TANC1, GOLGA7B, HEXIM1, TM7SF3, DDX56, BMPR2, DPP3, CHI3L2, NINJ1, H3C4, CHLSN, GINS1, PHLPP1, TRIAP1, RPL22L1, NEURL1, APOBEC3C, TFAP4, PYCR1, MTHFD1L, PPARA, SLC7A5, AEN, CRISPLD2, PCBP4, TNFRSF10D, GTPBP4, EXTL3, DDAH2, ACTA2, HNRNPC, ZNF615, NUFIP2, RRM2B, RASGRP3, IGSF3, SQLE, MPZL1, H2AC8, BRD2, LIMA1, PLEKHA4, RAG1, TSHR, PPM1D, F11R, ZNF358, EMG1, KLHL15, TLN2, ADAMTS6, PPM1L, PHPT1, H2AC11, RBM3, SYDE1, PMM2, PPP4R1, HNRNPDL, RAB29, RNF215, GCNT4, DGCR6, ZNF121, ARMC6, FDXACB1, CPT1A, VWA5A, CALHM2, GAMT, CHRAC1, CPNE3, ERN1, GAA, THRA, SETD4, PTGR2, H2AC7, AK4, ERBB3, SULF2, NAXE, CALCOCO1, TNFRSF10B, CXCR5, CMBL, MISO1, TRIB2, TIGIT, FOXRED2, KANK3, SAMD4A, MCC, RBFA, ERVH48-1, GSTM3, SCFD2, STARD4, ASTN2, AGTRAP, GALNT6, MYORG, L1CAM, FAM227B, FHL2, CLDN15, CLK1, CCDC157, TMEM38B, ZMAT3, NAALADL1, SMCR8, PHLDB3, CD70, TSPAN2, FAS, FCGRT, DVL3, COPZ2, EPHA1, XPR1, CAVIN1, HSD3B7, ZNF256, SPTLC3, RCBTB2, SDC4, RALGPS2, USP46, GSTO2, PMEPA1, HS6ST1, NRP2, WNT10A, ROPN1L, SERPINB6, TP53I11, ZCCHC24, MRC2, H2BC5, ATP9A, ANKRD55, ATF4, INKA2, MAMLD1, PDE7B, FBXO22, OPLAH, SEC61B, ZNF425, NLRX1, CCNG1, RPL10, RGS16, STT3A, UACA, SPNS3, CELSR2, MYDGF, IFI44L, CCDC122, CTIF, ZNF587B, METTL1, FGD6, GRK4, DSC1, TSR1, TMEM273, DDX39B, UTP20, RRP12, UBE3B, SERPINE2, PLCD3, PAK1IP1, HPS5, UBE2S, CLIC1, RAPGEFL1, PRRG4, PIGW, EGR3, ANXA1, NOP16, AKAP3, PCBD1, OLFM2, DYNLT3, LRP11, RASGRP4, CSF2, PALD1, PERP, PCNA, CTLA4, NTRK2, LYRM1, ZNF335, SFPQ, GNA15, POLR1F, PLOD1, CYB5D1, TCAIM, FDXR, BOP1, DNM3, ACER2, PDLIM5, NR1H3, ZC3H6, PHLPP2, DRAM1, MGAT2, PLXNB1, H3C12, MATCAP2, TRIM22, ITGAV, NUDT3, TIMP1, ZNF595, SLC16A6, COLGALT2, TK2, YDJC, ALCAM, CYP2J2, CAGE1, CLBA1, PPP2R5A, SLC27A3, ZNF697, NOTCH2, PTGFRN, SELP, CCDC107, TRIM69, KLHL23, CGREF1, LAYN, TP53I3, EVI5, RNFT1, H3C10, TTYH3, ASB2, RBM15, RTL8B, ABCA10, IFI44, OPRL1, WDR43, SIRT5, C11orf24, DLK2, SLC35E1, XPC, AUNIP, TRA2B, TSPAN5, MPHOSPH10, NETO2, TOM1L1, LSM2, SEMA3A, CTTNBP2NL, H4C2, EEF1B2, IBA57, LPCAT3, EIF5, CXCL16, SPDYA, UBXN2A, GLCE, RPL39L, ENO2, CYSTM1, PTPRE, AGO4, IFIT1, RRP15, PAOX, SESN1, NR4A1, TUFT1, NUDT6, TDRD7, HSP90AB1, PTRH2, TWSG1, SNTB2, SLC37A1, BBC3, SLC60A1, TOP6BL, EDA2R, RPL36A, PTK2, STAP1, TRAFD1, AGRN, KCNA2, TRMT1, ZBED6, CERS4, ALDH4A1
Column: pone.0224879.s007.xlsx-A_Cultured_Tcm-HGNC_Gene_Symbol

Genes (423): TSPAN15, BICD1, ZBED3, ABCB1, PSD4, F5, CCDC50, PTK2, PPM1L, BCL9, IQSEC2, CCR2, B3GNT8, IRF2BPL, XYLT1, SMIM47, TIGAR, SIRPB1, LYAR, TRADD, SSH2, TLN2, SEC61A1, KYAT1, CYSTM1, ATF3, MDM2, PTP4A1, TMEM273, NR4A2, CANX, IGFBP3, TCF7L2, ADAM19, MGAT3, ACER2, ATP1B2, VWA1, DLG3, HELLS, PRR5L, HSF4, ASAP1, GRIN2D, SLAMF7, REEP3, AREG, PDP2, ERV3-1, CFH, GALNT3, YBX2, ACTA2, CCDC86, EOMES, DPF3, MTCP1, TGFBR3, NKD1, ZFHX3, KLRB1, TIFA, SIPA1L2, PPM1D, SAMD3, TRIB1, ATF7, IL12RB2, SORCS3, PHPT1, B3GALT2, RASGEF1A, RAB36, BCL6, RARA, PLXNB2, IRS2, LDLR, GSTA4, TNFRSF10D, CD58, MATCAP1, WDFY1, ZMAT1, EGR2, FBXL8, LMNA, UBE3B, SUN1, APOBEC3H, CREBBP, RGS16, GZMK, PLAC8, S1PR5, NDFIP2, ZFP36L1, ABCG1, GLIPR2, SBK1, MYO1A, MAK, USP46, FANCL, ASTN2, PRPF19, MRPS6, B3GNT9, DNAJB9, TMEM200A, MCOLN2, CYB561, EML6, RYR1, CTDNEP1, INKA2, NR4A3, SLC7A6, PM20D1, TNFSF13B, MAMDC4, CEACAM1, GATA3, SLC25A24, TNFSF9, RAP1GAP2, TSLIG3B, EPAS1, NBPF14, POM121C, EMP1, SLC6A8, ALPK2, HES7, UST, OSGIN1, QSER1, STX16, ACOT9, DEPDC7, NUP214, MYOM1, LENG8, LRP1, FOSB, PHLDA3, RTL5, CBLL1, TSPAN2, SLCO3A1, C2, NEDD4, SRRM2, QTMAN, TFCP2, NSG1, CRTC3, RAP1GAP, ITPRIPL2, PHLDA2, PTPN12, IL4I1, CABP4, STARD9, NEFM, ZNF865, SEC61B, FOS, MYH10, HNRNPLL, XPC, NOL3, PPIB, POLR2A, TPP1, ODAD4, MAML2, MT1G, MAP3K20, GFPT2, ANXA5, TOB1, CLTRN, EGR3, ADM, IRS1, ARAP2, PRDM1, HMGN4, IER5, ZCCHC24, ZHX3, HEG1, PHLDB1, NETO2, ZNF69, CCDC87, WASF2, KCTD15, CEBPD, PYURF, SCARB1, UCP2, TUB, FCGBP, FZD1, EDA2R, S100A11, SERTAD2, WHRN, BCORL1, ZNF704, NOCT, FDXR, PERP, IFI44, MYADM, OTUB2, HEXIM1, ARHGEF40, ASB2, SOX13, SDK2, DLG2, CHI3L2, MMRN1, SLC33A1, REL, MAPRE3, IL18RAP, EVI5, IL2RA, AGO4, DIAPH1, CTSH, UBQLNL, CACNA1F, CNIH2, CDC42EP3, ERFL, IGFBP4, RFX7, KCNC4, CFAP210, TLE1, SYT11, GSTO2, PRPF8, RASL11B, BCL3, NBPF9, CFAP69, IER3, TRIQK, NOTCH2, ARL17A, PDE9A, LARGE1, MYDGF, TRIM66, CCR5, MAP3K8, FMNL3, HSPG2, TRIM46, BICRA, NKX3-1, RIBC2, PPTC7, JUN, TTC34, AGPAT2, SELENOS, WASF1, GOLGA7, PRKACA, PLBD2, KIAA1958, SP2, MAP3K5, ABHD4, ABTB2, ANKRD18A, ADAM23, CHST15, CXCR6, SRCAP, DPY19L1, RBM14-RBM4, SLC22A23, FOXP4, SLC4A8, GATAD2B, STX1B, WNT10A, OSM, CACHD1, ZNF318, MAP1A, IL5RA, ATP6V0A1, PPP1R15A, C5AR1, OGFRL1, GALNT6, ERLEC1, BACH2, PER1, SERPINE1, HOPX, SCD, STT3A, NEIL1, ARRDC4, NR4A1, DTNB, ELFN2, PLXDC1, KDM6B, MID2, ANKRD42, ARHGAP31, OPTN, STOM, SPCS3, ARG2, MED25, CPNE9, KMT2D, PTPN13, RILPL2, GADD45A, ZNF92, CCL5, CIAO2A, SYNGR3, DRAM1, FBXO22, AHNAK, SEC11C, HRH2, DNAH6, IGSF9B, CLU, TMEM258, RIN3, ABCA1, AFDN, C12orf75, EPHA4, PABPC1L, ZMAT3, SSH1, MYCBP, EXPH5, NFIC, CDKN1A, CREBL2, DUSP16, TMEM38A, LOC400499, UBXN10, PMEPA1, ERP29, MBD6, GREB1, POGLUT1, PLXNC1, ARID1A, SIAH3, SLC41A1, MDC1, MUC20, ALG2, PTGDR2, POU2F2, PDIA6, IGF1R, IFI27, NPAS2, VWA5B2, DOCK4, PTPN14, ARHGAP17, NFAT5, PHLDA1, REV3L, PLEC, CELSR2, NUGGC, NR1H3, TANC2, PTPRM, SKI, NIBAN1, PLEK, PACS1, AHDC1, ZMIZ1, EIF4G3, PAM16, APBB2, MYO15A, TAC3, SYNGAP1, SUOX, ATN1, PLCB1, CYFIP1, XBP1, PLEKHA5, HIVEP1, AGO2, PRDM2, SEC61A2, TNFSF4, RASGEF1B, NSMF, POM121, SPEN, ERN1, CTNNA1, PTPRN2
Column: pone.0224879.s007.xlsx-B_Bystander-Ensembl_ID

Genes (425): IRS1, CCDC50, INKA2, SPCS3, YBX2, SBK1, ZMIZ1, ARHGEF40, ZCCHC24, TMEM258, STARD9, MID2, NFAT5, CTNNA1, CLTRN, XBP1, PTPN12, ERLEC1, AHNAK, C5AR1, PLAC8, NIBAN1, PPP1R15A, AFDN, PPIB, FCGBP, SAMD3, GFPT2, ZNF865, B3GNT8, ABCG1, AGO4, GSTA4, HELLS, NOCT, BICRA, POM121, PRRC2B, AGPAT2, QTMAN, SELENOS, B3GALT2, DTNB, SORCS3, ZNF318, MYDGF, OTUB2, SERTAD2, IER5, TSPAN2, CEBPD, ADAM19, REV3L, RGS16, PTPN14, UBXN10, NUP214, GATA3, MGAT3, CBLL1, IER3, SP2, TCF7L2, UBE3B, TUB, SERPINE1, PLBD2, EOMES, FOXP4, APBB2, EPHA4, CNIH2, MAP3K5, TNFSF4, VWA5B2, ADM, ATN1, HRH2, CREBL2, DPY19L1, RBM14-RBM4, PDE9A, NKX3-1, ODAD4, TLN2, HIVEP1, IFI27, A4GALT, SMIM47, OSGIN1, EMP1, RAB36, EPAS1, TFCP2, TSPAN15, S100A11, OPTN, CCDC87, ZHX3, LENG8, KLRB1, GALNT3, PRDM1, EIF4G3, FDXR, C12orf75, SYNGR3, ABTB2, SLC22A23, UCP2, ARHGAP17, AREG, VWA1, GOLGA7, SLC41A1, STOM, FZD1, MAK, CFAP210, B3GNT9, GRIN2D, PACS1, RASL11B, DLG3, FANCL, IL12RB2, MYO1A, ASB2, MYCBP, KIAA1958, HSF4, DOCK4, STT3A, CDC42EP3, ASTN2, MAMDC4, SPEN, ANKRD42, OSM, ATF3, GALNT6, TLE1, TMEM38A, ACTA2, NUGGC, FBXL8, POLR2A, SKI, TRIM46, RIN3, WASF1, IL18RAP, TSLIG3B, PRPF19, EGR2, ITPRIPL2, PTPN13, CPNE9, C2, NFIC, NEDD4, EDA2R, IGSF9B, ABCB1, ACOT9, ACER2, PYURF, RYR1, CREBBP, HEG1, REEP3, ATF7, SRCAP, LDLR, CFH, PRDM2, IFI44, SCD, BCL3, MYADM, NOL3, NBPF9, KYAT1, DLG2, CACHD1, ALPK2, MAML2, MYO15A, IGFBP4, SLCO3A1, SEC11C, PTPRM, ARRDC4, HOPX, DNAJB9, MICAL2, PHLDA3, PPM1D, NEIL1, DUSP16, PPM1L, GZMK, TNFSF9, EGR3, IL5RA, ERP29, ERV3-1, CCDC86, NDFIP2, MMRN1, ABHD4, AHDC1, CACNA1F, ALG2, QSER1, MRPS6, UBQLNL, PRR5L, MBD6, PTK2, TNFRSF10D, GREB1, PTPRN2, WDFY1, MAP3K8, SLAMF7, GATAD2B, KMT2D, PDIA6, UST, USP46, TNFSF13B, PHLDA1, TGFBR3, IRS2, LYAR, ANXA5, PHLDB1, MT1G, ATP6V0A1, POU2F2, CANX, NR1H3, WASF2, EVI5, PDP2, TOB1, KCNC4, PTP4A1, SEC61A1, DRAM1, SLC25A24, CTSH, F5, IQSEC2, LARGE1, CYB561, NKD1, SEC61A2, PABPC1L, PLXNC1, PLCB1, SEC61B, TRIM66, S1PR5, APOBEC3H, TMEM273, NOTCH2, MAP1A, MYOM1, TRIB1, IRF2BPL, MAPRE3, TTC34, GSTO2, MED25, NR4A2, NBPF14, STX16, STX1B, SUN1, IL4I1, ASAP1, PHLDA2, BACH2, ZBED3, TRIQK, PHPT1, BCORL1, CCR2, WNT10A, POM121C, MATCAP1, SUOX, IL2RA, RTL5, PLXNB2, PAM16, BCL9, PRKACA, CHI3L2, RASGEF1A, PLEC, ZNF704, TIFA, NEFM, NSG1, MUC20, IGF1R, CTDNEP1, ZFP36L1, SOX13, TIGAR, ZMAT3, MCOLN2, AGO2, CYSTM1, CYFIP1, MYH10, CABP4, JUN, TAC3, ARG2, HEXIM1, KCTD15, OGFRL1, CIAO2A, ZNF69, IGFBP3, SLC4A8, LRP1, C2orf81, FOSB, DPF3, PRPF8, DIAPH1, ELFN2, POGLUT1, SLC33A1, RILPL2, ATP1B2, NR4A3, CELSR2, ERN1, ARL17A, TANC2, SYNGAP1, GADD45A, SYT11, CD58, PMEPA1, RAP1GAP2, DNAH6, NR4A1, ARHGAP31, NSMF, HES7, RFX7, SIPA1L2, SIRPB1, ARAP2, SDK2, ARID1A, PLEK, ADAM23, CFAP69, TRADD, SLC7A6, SSH2, ZFHX3, DEPDC7, ZNF92, MTCP1, FBXO22, HNRNPLL, REL, NPAS2, KDM6B, TMEM200A, SSH1, LMNA, BCL6, WHRN, XPC, XYLT1, RIBC2, EXPH5, CCR5, PM20D1, SLC6A8, CCL5, PSD4, CHST15, ZMAT1, ANKRD18A, HMGN4, PPTC7, CLU, SIAH3, FOS, ZNF254, RAP1GAP, PTGDR2, PER1, CEACAM1, HSPG2, GLIPR2, TPP1, PERP, RARA, ABCA1, FMNL3, BICD1, EML6, SCARB1, MDC1, CDKN1A, PLEKHA5, PLXDC1, SRRM2, NETO2, MDM2, CXCR6, CRTC3, RASGEF1B
Column: pone.0224879.s007.xlsx-B_Bystander-HGNC_Gene_Symbol

Paper: PMC6844474
